Source: Rummagene, which extracts columns of genes from supplementary tables. Genes are given as human symbols even where the study used another organism, and not in the table's order.

Genes (44): VCAM1, ACTA1, IFNB1, ZNF385C, CXCL6, TNFAIP2, CCL2, CXCL8, PCDH17, SERPINB2, LTB, TRAF1, CSF2, NEURL3, CD69, CXCL11, IL1B, GBP4, ZBP1, GBP5, CCL20, EFNA1, LMO2, FSCN2, SIDT1, CXCL1, BCL2A1, TNF, MMP12, C1QTNF1, MMP3, PTX3, GBP2, CXCL10, CXCL3, PHACTR1, C3AR1, BIRC3, TNFSF18, CSF3, DNAAF8, MMP13, IFNL1, TNFRSF9
Column: 41598_2021_87828_MOESM2_ESM.docx-0-Gene_Symbol
Caption: (100 ng/ml) for 4 h. The up- and downregulated genes are listed in Tables **S1**  Supplementary Information 2

Genes (12): ADAP1, DRC11, AFAP1L2, RASD2, GRM2, C11orf98, ADAM21, APOE, EVI2A, MUC2, STOX2, CCDC163
Column: 41598_2021_87828_MOESM2_ESM.docx-1-Gene_Symbol
Caption: (100 ng/ml) for 4 h. The up- and downregulated genes are listed in Tables **S1**  Supplementary Information 2

Genes (44): TENT5C, EFR3B, BAIAP3, RFPL4A, CXCL2, CXCL1, TEX14, SPTBN5, DISP3, SEMA3G, C11orf96, WNT4, CSF3, SMTNL2, CCL20, UNC5A, CXCL8, NPPC, UNC5B, TNF, SERPINB9, NHLH1, TMEM74, FRG2C, RASGEF1B, FLACC1, GPR63, KCNN3, TMEM59L, TP63, NKD1, PLK5, SESN3, TNFAIP2, DNAH11, TMTC2, TPH1, RAET1G, DLL4, ESPN, ADAMTS9, OAZ3, CXCL3, PCDH1
Column: 41598_2021_87828_MOESM2_ESM.docx-2-Gene_Symbol
Caption: (100 ng/ml) for 4 h. The up- and downregulated genes are listed in Tables **S1**  Supplementary Information 2

Genes (36): HRCT1, KRTAP2-3, C6orf141, TGM5, MANSC1, HAS2, TMT1A, RTP4, MCIDAS, GJA5, FAM221A, NECTIN4, EVI2A, SLITRK3, SLC12A8, LY6G5C, FAM50B, MAB21L2, GCNT3, ADCY5, KANK1, KCTD4, ZNF860, MST1, ARHGAP9, GPR87, SUSD4, CD163L1, CRHBP, XKR9, ABCA4, KCNJ8, ZNF630, KRTAP4-8, TMEM139, FERMT3
Column: 41598_2021_87828_MOESM2_ESM.docx-3-Gene_Symbol
Caption: (100 ng/ml) for 4 h. The up- and downregulated genes are listed in Tables **S1**  Supplementary Information 2

Genes (46): LYPD3, CABP7, NPPC, SCRT1, CCR4, TENT5C, CDNF, DLL4, DNAAF8, SLC30A3, SERPINB9, TNFSF4, KRTCAP3, ABLIM2, RFPL4A, SESN3, FAM222A, VGF, UNC5B, TMTC2, EFR3B, TEX14, UNC5A, H1-6, RASD1, BAIAP3, SPTBN5, GPR63, FGF18, SEMA3G, ESPN, DISP3, NOS1AP, NKD1, VWA5B2, TPRG1, RAET1G, ZNF423, ADGRV1, FOS, PCDH1, ST6GALNAC2, TAMALIN, FLACC1, CDKL4, MAFA
Column: 41598_2021_87828_MOESM2_ESM.docx-4-Gene_Symbol
Caption: (100 ng/ml) for 4 h. The up- and downregulated genes are listed in Tables **S1**  Supplementary Information 2

Genes (36): DCLRE1A, TTPA, DBNDD2, B3GNT5, HAS2, HRCT1, RTP4, MISO1, RIPOR2, CXCL10, ADGRF5, TSSK6, CXCL8, PPARGC1A, CARD6, GPR87, C3AR1, IL1B, TMEM140, ADAP1, LIN28B, VSIG1, IL1RAPL1, GIMAP2, SUSD4, RTL3, CCDC190, HNF4G, CRHBP, XKR9, KCTD4, LAMA2, GJA5, ADGRF4, EDN1, MAB21L1
Column: 41598_2021_87828_MOESM2_ESM.docx-5-Gene_Symbol
Caption: (100 ng/ml) for 4 h. The up- and downregulated genes are listed in Tables **S1**  Supplementary Information 2

Genes (49): TNFSF10, CXCL3, CCL2, IL6, IFNB1, CXCL11, CXCL6, LIF, IFNLR1, TGFB2, CASP8, CSF3, TNFSF18, IFNL1, ZBP1, GBP2, GDF15, SOD2, TLR2, NGFR, CCL20, TNFRSF9, CXCL8, KITLG, CLCF1, IL7R, LTB, IFIH1, TNFRSF10D, CXCL10, BMP6, EDN1, TNFSF13B, IL15, TNFRSF11B, CSF1, CSF2, CXCL2, TNF, IFIT2, CSF2RB, WNT5A, TNFSF9, TRAF1, IL1B, CXCL1, INHBA, CXCL5, TNFRSF25
Column: 41598_2021_87828_MOESM2_ESM.docx-6-Gene_Symbol
Caption: (100 ng/ml) for 4 h. The up- and downregulated genes are listed in Tables **S1**  Supplementary Information 2

Genes (53): IDO1, IL15RA, APOE, CD69, CXCL2, CCL20, TNF, IL6, TNFRSF9, PHACTR1, LTB, GBP1, ICAM1, TNFSF18, MUC2, CD34, TNFAIP3, PTX3, MAP3K8, MMP3, CFB, MMP12, MMP13, CD274, IFIT2, VCAM1, CXCL10, C3AR1, CXCL1, CFH, CXCL8, CSF3, CSF2, ZC3H12A, TNFSF13B, TLR2, TNFSF10, SOCS1, CTSS, NFKBIA, ATF3, CXCL6, SERPINB2, CCL2, IFNB1, IL1B, SOD2, IFNL1, CXCL3, EFNA1, CSF1, CXCL11, CXCL5
Column: 41598_2021_87828_MOESM2_ESM.docx-7-Gene_Symbol
Caption: (100 ng/ml) for 4 h. The up- and downregulated genes are listed in Tables **S1**  Supplementary Information 2

Genes (20): CSF2, IFNB1, IRF3, IDO1, IL6, TNFSF10, IRF1, IL1B, IRF2, RELA, MMP3, MMP13, CXCL8, CXCL10, IFIT2, VCAM1, CCL2, IRF9, IRF5, IRF7
Column: 41598_2021_Article_87828.nxml--Gene
Caption: 7500 real-time PCR system (Applied Biosystems Inc., Foster City, CA, USA). The critical threshold (\documentclass[**1**)  List of primers for qRT-PCRCCL2CSF2CXCL8CXCL10IDO1IFIT2IFNB1IL1BIL6IRF1IRF2IRF3IRF5IRF7IRF9MMP3MMP13RELATNFSF10VCAM1

Paper: PMC8065145
